Gene lists read by software from the paper's tables and supplementary files (Rummagene). Names were converted to human gene symbols, whatever the organism studied; row order is not kept.

Genes (9): ADCY2 ANK3 CACNA1C DDN ERBB2 LMAN2L MAD1L1 SYNE1 ZNF804A
Column: main.nxml--Implicated_gene_s
Caption: beginning to identify. Several GWAS, and meta-analyses thereof, have been carried out since 2007; **Table 1**  GWAS Hits for BDaLMAN2LZNF804ATRANK1 (LBA1)ADCY2MIR2113, POU3F2 (OTF7)SYNE1MAD1L1IntergenicANK3TENM4 (ODZ4)CACNA1CDDNERBB2

Paper: PMC5755726
